Paper: PMC4941959
Gene lists read by software from the paper's tables and supplementary files (Rummagene). Names were converted to human gene symbols, whatever the organism studied; row order is not kept.

Column: v1.xml-Table_4-Gene
Genes (6): GCKR, LYPLAL1, PNPLA3, PPP1R3B, TM6SF2, TRIB1
